Paper: PMC9400428
Source: Rummagene, which extracts columns of genes from supplementary tables. Genes are given as human symbols even where the study used another organism, and not in the table's order.

Column: 7272371.f2.docx-1-FBLN5
Caption: The detailed results of network pharmacology analysis were displayed. Table S1 showed 324 chemical ingredients of QBH collected from the TCMSP database and documentary records. Table S2 showed 358 target genes of respiratory tract infections acquired from the Human Phenotype Ontology and DisGeNET databases. Table S3 showed 65 overlapping targets identified by QBH and respiratory tract infections  Click here for additional data file
Genes (59): TSLP BATF3 LEPR TNF AMBP CD19 RPGR ZBED1 STAT1 CD8A MBL2 IL10 WDR1 CRP DARS2 PF4 ALG12 IL4 MKS1 CD248 FCGR2C MECP2 PTAFR IFNG CCL4L2 SLC12A6 PYROXD1 DEFB1 IL22 TPP2 PIK3CA GSN CD14 BPIFA1 IL1B DECR1 NR1I2 VDR SERPINA1 CFTR ARHGEF1 IL17A KLHL2 NCR1 CMPK1 IKBKB SFTPA1 PROS1 ARCN1 SARS1 PEX13 TASP1 FCN2 MFN2 IL6 MNS1 SARS2 PRPS1 SFTPA2

Column: 7272371.f2.docx-1-PIK3CB
Genes (55): PIK3R1 DNAH5 FABP5 SELL TLR3 SMN1 TNFAIP6 PLAAT4 SERPINE1 TAS2R38 SLC5A2 TLR5 PIK3CD STAT2 DPP4 SCT FCN3 TLR4 DEFA3 PAOX ESR1 ARIH1 FUT2 VEGFA CCL4 PLG SULT2A1 ZAP70 PIK3CG DEFA1 HAMP RNASE2 NUPR1 FPR2 STAT3 CXCR4 SMOX PLAU SSTR2 MKKS C4B PNPLA3 SMN2 DEFB4A SOD1 RIGI ROBO3 SDC1 NKX2-1 TP53 FBN2 SRL SFTPD MTOR SARDH

Column: 7272371.f2.docx-1-FOXJ1
Genes (47): IL13 HSPA1B TREX1 ADRB2 DEFB4B IL2 FCGR2B MMP9 IDH2 GOT2 LCN2 IFITM3 MIF CSF3 MICB KLRG1 ICOS GLRX CTLA4 IL2RG LGALS3 IL1RN IL11 IL18 HLA-A CSF2 IL1A LSAMP NGF CCL4L1 CMPK2 GSTP1 SLC9A6 IL5 FCGR2A INSRR MUC5AC HSPA1A MMP8 MICA GJB2 NR3C1 COMT NFE2L2 IL7R IDH1 CYP27B1

Column: 7272371.f2.docx-1-IGFALS
Genes (58): DCLRE1C COL13A1 LRBA CD3D MASP2 CTCF DDR2 CD79B JAK3 CD27 MED25 IFNA2 COL6A2 IGLL1 CR2 IDS AICDA GLI3 EXTL3 CARMIL2 CD247 CYBC1 IFNA1 CYBA LAMB2 CFAP410 COLQ AP3B1 CIITA CD40LG BLNK EFEMP2 DNAH11 COL5A1 IFNB1 DZIP1L FMO3 EGFR LMNB1 ALMS1 ALB KCNJ6 COL11A2 MTHFD1 CD3E LEP CYBB LAMP3 DRC4 IFNA13 KPTN ADA BTK GNPTAB LRRC56 LAMA2 COL6A1 COL6A3

Column: 7272371.f2.docx-1-MYSM1
Genes (58): PRKDC PEPD RNF168 NDUFC2 PURA SCNN1A RAC2 CFAP298 PLOD1 NCF1 CD81 POLA1 TNFRSF11A WDR19 PKHD1 TNFRSF13B RFX5 SETBP1 TK2 PRKCD ODAD1 ADNP ADA2 ATM SREBF1 RAG2 PNP TBCD ORC6 TGFB1 NFKB2 ACP5 CFI SCNN1G ARSB RFXAP ASAH1 UNG NCF2 PGM3 PKP1 RFXANK USB1 VPS33A RAC1 P4HTM SMARCD2 RASGRP1 RAG1 NBN COG4 WAS SLC35C1 SCNN1B CD79A DRC2 TNFRSF13C USP9X

Column: 7272371.f2.docx-1-COL5A2
Genes (57): UNC119 IL21R GUSB GAS2L2 TAP2 MS4A1 GNS IL6R HPS6 ODAD2 MDM4 DNAAF2 DNAAF11 TBC1D24 ZMYND10 FCGR3A MGP NEK10 NFKB1 RSPH1 DNAJB13 SGSH IVNS1ABP TAP1 NCF4 PSMB8 NME8 DNAAF1 TAPBP SH2D1A GLB1 XIAP DNAAF6 DOCK8 EP300 OFD1 DNAAF5 NAGLU FOXP1 RSPH4A STXBP2 DNAAF4 PTPN22 SLC29A3 MCIDAS HYDIN SPAG1 CREBBP MAGT1 HGSNAT DNAI2 SH3KBP1 GALNS IL17RA TNFRSF1A FOXN1 KATNIP

Column: 7272371.f2.docx-2-Name
Genes (65): RAG2 TLR4 SCNN1B CYP27B1 PF4 POLA1 CMPK2 NKX2-1 PRPS1 MIF LGALS3 CRP TNF TGFB1 ATM NR1I2 IL13 ESR1 SCNN1G PIK3CG CFTR PLG GLI3 SOD1 COLQ MTOR SREBF1 PRKDC IL6 SCNN1A EGFR IL2 IL17A SLC9A6 TLR3 IFNG IL1B KCNJ6 TNFRSF13C ADRB2 LEP COMT NFKB1 IL10 IL1RN VDR PNP PIK3CD PIK3R1 CSF2 SULT2A1 PIK3CB PLOD1 IL4 PIK3CA ADA NR3C1 RAG1 JAK3 PRKCD RNASE2 IL17RA TP53 SCT IKBKB
